Paper: PMC4264625
Gene lists read by software from the paper's tables and supplementary files (Rummagene). Names were converted to human gene symbols, whatever the organism studied; row order is not kept.

Column: v1.xml-Table_1-Marker
Genes (5): CD24, CD34, CD44, PROM1, THY1
